Paper: PMC3748202
Gene lists read by software from the paper's tables and supplementary files (Rummagene). Names were converted to human gene symbols, whatever the organism studied; row order is not kept.

Column: v1.xml-Table_1-COG_subunit
Genes (6): COG3, COG8, COG4, COG7, COG6, COG2

Column: v1.xml-Table_2-COG_subunit
Genes (5): COG3, COG4, COG5, COG2, COG6

Column: v1.xml-Table_3-COG_subunit
Genes (7): COG6, COG2, COG8, COG4, COG7, COG3, COG5

Column: v1.xml-Table_4-COG_subunit
Genes (8): COG8, COG2, COG6, COG3, COG4, COG7, COG1, COG5
